Paper: PMC6360237
Source: Rummagene, which extracts columns of genes from supplementary tables. Genes are given as human symbols even where the study used another organism, and not in the table's order.

Column: TCA-10-335.nxml--Unnamed_1
Caption: SNP information, genotype distribution, and log‐rank P values for OS and DFS of the **2**  List of analyzed SNPs and associations with survival outcomesGeneTSC2Akt1MTORPRKAA1PRKAA2TSC1PTEN
Genes (6): MTOR, PRKAA1, PRKAA2, PTEN, TSC1, TSC2
